Paper: PMC8602306
Gene lists read by software from the paper's tables and supplementary files (Rummagene). Names were converted to human gene symbols, whatever the organism studied; row order is not kept.

Column: 41467_2021_26949_MOESM7_ESM.xlsx-DMR_coordinates_hg38-DMR
Caption: treated with either DMSO (control) or 5-azadC for 5 days, was performed using Infinium **4**  Supplementary Data 4
Genes (21): DIRAS3 FAM50B GNAS GRB10 IGF1R IGF2R INPP5F L3MBTL1 MAGEL2 MEST NAP1L5 NDN PEG10 PEG3 PLAGL1 RB1 SNRPN SNURF TRAPPC9 ZDBF2 ZNF331

Column: 41467_2021_26949_MOESM5_ESM.xlsx-Gtex-ATF7IP-Up-Tissue-Averaged-Unnamed_0
Caption: genes which are specifically expressed in testis (Fig. 4a, b and Supplementary Data File **2**)  Supplementary Data 2
Genes (147): ABCC9 ACSBG1 ACTL8 ADGRD1 ADGRE1 ALOX15B BIN2 BTNL3 C12orf71 C1QTNF9B C4B C5orf47 CA6 CCDC184 CCR4 CD163L1 CD200R1L CEACAM20 CGB2 CGREF1 CHI3L1 CIB3 CLDN16 CLEC19A CLEC4C CLIC2 COL28A1 CPA2 CPB2 CPN2 CRH CRTAM CSTL1 CT45A10 CTCFL CXCL10 DDX43 DHRS2 DKK1 DKK4 DMRTC2 DNAH3 DNMT3L DPEP3 DPPA5 EOMES FAM153A FAM50B FOXD2 FOXQ1 FTCD FZD10 GBP4 GBP5 GPRC5D H1-2 H2BC11 H2BC12 H2BC5 H4C14 H4C8 H4C9 HNF1B HTR1F HTR7 IBSP IHO1 IL21R IQCM IRGM ITIH6 KRT222 KRTAP11-1 KRTAP19-8 KRTAP21-1 KRTAP4-1 KRTAP7-1 KRTAP8-1 LCN9 LOC400499 LPA LYNX1 MAGEA4 MAGEB2 MAGEB3 MALRD1 MEOX2 MGAM MISP MIXL1 MLANA MOV10L1 MYO18B NLRP4 NPY5R NTMT2 NXF3 OASL OOEP OR2B6 ORM2 OTUD6A P2RX3 PAGE4 PATE4 PGK2 PIWIL1 PNMA6E PRAME PRR20G PRSS3 PSAPL1 RNF212 SAGE1 SH2D4B SIGLECL1 SLC36A2 SLC5A4 SLCO1C1 SLCO2B1 SLFN12 SNRPN SOSTDC1 SPATA31A1 SPMIP9 SYCP2 TBX10 TEX11 TEX13A TEX13B TEX19 TMEM119 TP63 TUBA3E TYRP1 UBQLNL UGT2A1 UPK1B UTS2R VCX2 VTCN1 VWA3B ZCCHC12 ZNF280A ZNF366 ZNF439 ZNF556

Column: 41467_2021_26949_MOESM5_ESM.xlsx-Gtex-ATF7IP-Up-Tissue-Averaged-Unnamed_1
Caption: genes which are specifically expressed in testis (Fig. 4a, b and Supplementary Data File **2**)  Supplementary Data 2
Genes (146): ABCC9 ACSBG1 ACTL8 ADGRD1 ADGRE1 ALOX15B BIN2 BTNL3 C12orf71 C1QTNF9B C4B C5orf47 CA6 CCDC184 CCR4 CD163L1 CD200R1L CEACAM20 CGB2 CGREF1 CHI3L1 CIB3 CLDN16 CLEC19A CLEC4C CLIC2 COL28A1 CPA2 CPB2 CPN2 CRH CRTAM CSTL1 CT45A10 CTCFL CXCL10 DDX43 DHRS2 DKK1 DKK4 DMRTC2 DNAH3 DNMT3L DPEP3 DPPA5 EOMES FAM153A FAM50B FOXD2 FOXQ1 FTCD FZD10 GBP4 GBP5 GPRC5D H1-2 H2BC11 H2BC12 H2BC5 H4C14 H4C8 H4C9 HNF1B HTR1F HTR7 IBSP IHO1 IL21R IQCM IRGM ITIH6 KRT222 KRTAP11-1 KRTAP19-8 KRTAP21-1 KRTAP4-1 KRTAP7-1 KRTAP8-1 LCN9 LPA LYNX1 MAGEA4 MAGEB2 MAGEB3 MALRD1 MEOX2 MGAM MISP MIXL1 MLANA MOV10L1 MYO18B NLRP4 NPY5R NTMT2 NXF3 OASL OOEP OR2B6 ORM2 OTUD6A P2RX3 PAGE4 PATE4 PGK2 PIWIL1 PNMA6E PRAME PRR20G PRSS3 PSAPL1 RNF212 SAGE1 SH2D4B SIGLECL1 SLC36A2 SLC5A4 SLCO1C1 SLCO2B1 SLFN12 SNRPN SOSTDC1 SPATA31A1 SPMIP9 SYCP2 TBX10 TEX11 TEX13A TEX13B TEX19 TMEM119 TP63 TUBA3E TYRP1 UBQLNL UGT2A1 UPK1B UTS2R VCX2 VTCN1 VWA3B ZCCHC12 ZNF280A ZNF366 ZNF439 ZNF556

Column: 41467_2021_26949_MOESM4_ESM.xlsx-PEG10-Positive-Gene
Caption: genome-wide loss-of-function screen in haploid hpESCs (Fig. 2a). We focused on the imprinted gene PEG**1**  Supplementary Data 1
Genes (115): ACSL3 ADM5 AGER AMOTL2 ANKRD54 ASPHD2 ATF7IP AXIN1 BNIP2 C8orf76 CALHM2 CAMKV CCDC74B CDH8 CDK2AP1 CEP83 CHD1L CHRNA3 CMIP CTPS2 DEK DEPTOR EFEMP1 EGLN2 ENOX2 ENTPD5 EPDR1 EYA3 FAM167A FAM184A FAM229A FCSK FYCO1 GALNT13 GJA1 GNA13 GOLIM4 GPT2 GZF1 H1-3 HOOK1 ITPRIP JADE3 KLF3 LARGE2 LGR4 MAP1LC3A MECP2 MFNG MRPL51 MRPS18C MRPS34 MTMR10 MUL1 MYBL1 NDRG1 NF2 NME4 NOL4L NRM OCEL1 PABIR1 PAQR9 PARP9 PCDHGC5 PCIF1 PDIA4 PIAS3 PRDM15 PRR15 PRRC1 PUS3 QPCT RAD54L RAD9A RAPGEF6 RTL8C SACK1E SEC63 SEM1 SEMA3C SFMBT1 SMARCA4 SND1 SOWAHB SPINDOC SPRED3 SST STMN2 TBCK TCAF1 TCP11L1 TM9SF4 TMED2 TMEM14B TMEM234 TMEM68 TWF1 UBQLN2 UGGT2 USP25 USP30 UVRAG VPS4B XRRA1 ZDHHC20 ZEB1 ZMYM2 ZNF155 ZNF319 ZNF429 ZNF484 ZNF695 ZNF774 ZNF800
